Source: Rummagene, which extracts columns of genes from supplementary tables. Genes are given as human symbols even where the study used another organism, and not in the table's order.

Genes (69): BARHL2, BHLHE22, BHLHE23, CUX2, DMBX1, DMRT1, DMRTA1, EBF1, EGR1, EGR4, EMX2, EN2, ESR1, ESR2, ESRRG, ETV5, FEV, FIGLA, FOXB1, FOXL2, FOXN4, GBX1, GBX2, GCM1, GCM2, HSFY1, IRF8, KLF7, LHX2, LHX3, LMX1B, MAF, MAFB, MEIS1, MEIS2, MYBL1, NEUROD1, NEUROD2, NEUROG2, NR0B1, NR2C2, NR6A1, OLIG1, OLIG2, OLIG3, OTP, OTX1, OTX2, PAX6, PHOX2A, PHOX2B, PITX3, POU4F1, PROP1, RAX, RFX4, RORB, SOX1, SOX2, SOX3, SP3, TFAM, TFAP2A, TWIST1, VSX2, WT1, ZIC2, ZIM3, ZSCAN21
Column: supp_fj.14-267625_Supplemental_Table1.pdf-0-Unnamed_0
Caption: Supplemental Data

Paper: PMC4423293
